Source: Rummagene, which extracts columns of genes from supplementary tables. Genes are given as human symbols even where the study used another organism, and not in the table's order.

Genes (13): APOL2, DPM3, IRF1, UBA7, CGREF1, KYNU, DUSP10, ARID3A, PSMB10, LAMA3, TRIM16, RTP4, APOL6
Column: tau-15-10-369-supplementary.pdf-0-Table_S2

Paper: PMC13741046
